Gene lists read by software from the paper's tables and supplementary files (Rummagene). Names were converted to human gene symbols, whatever the organism studied; row order is not kept.

Genes (6): GPC2, GPC4, GPC5, GPC6, GPC1, GPC3
Column: gb-2008-9-5-224.nxml--Gene_name
Caption: bound to the external surface of the plasma membrane by a glycosyl-phosphatidylinositol (GPI) linkage [**1**]  Glypicans in humans and DrosophilaHumanGPC1GPC2GPC3GPC4GPC5GPC6DrosophilaDallyDally-like protein (Dlp)

Paper: PMC2441458
